Paper: PMC8181206 (part 1 of 2)
Gene lists read by software from the paper's tables and supplementary files (Rummagene). Names were converted to human gene symbols, whatever the organism studied; row order is not kept.

Column: CTM2-11-e422-s005.xlsx-Sheet1-Table_S3_List_of_genes_that_are_differentially_expressed_in_imyeloid_cell_sub-clusters_related_to_Figure_4
Caption: and by comparing with reference cells via SingleR2 (Figures 6A and 7A,B and Table **S3**)  Supporting information  Click here for additional data file
Genes (2202): HAUS3 FERMT3 BCL6 HMGB1 ATP2C1 BSDC1 MX1 ATRX RFC1 SCAMP2 DNAJB11 STIP1 PTX3 VAMP8 LACTB TECR RLF CDC42 ADAM9 RPLP0 S100A10 DUSP5 ZDBF2 BTBD7 C12orf75 IL6R PLXND1 STAT4 UNC93B1 CHORDC1 EIF4E RSRP1 OGA PLAAT4 SEC62 POGZ DGAT1 PCSK7 PRF1 SEC61G TMA7 NDUFA11 SCO2 CLEC10A DDX24 TRAF5 CD96 ANKRD36 SOCS1 CDK2AP2 PLAUR DYNC1H1 RPLP1 TPI1 TLR4 CCL3 DDX3X LEPROT EIF3J PRDM1 SF3B1 PPP1R15B HLA-DRA SYTL1 USP1 RANBP2 ERC2 SPPL2A DTHD1 DMXL2 UQCR10 CD68 SPI1 TAF10 GCH1 HSPH1 PCF11 CYRIB GYPC GSTO1 ISG20 PHC3 TARS1 KIF1B PHIP RCAN1 MT-ND1 GM2A TAP1 IRF4 UBA52 SYNRG MIDN CDR2 AHNAK MS4A7 PHF10 RUNX3 SRPK2 HBP1 RPL21 AGO2 BANP LGALS2 GADD45A HMGB2 FOS LGALS3 TNFRSF13C ARPC4 NABP1 PLD3 SLC25A37 FURIN JUN ITSN2 ARHGEF3 LPIN1 USP48 LILRB2 MBD2 NPM1 CCDC88A TSTD1 DCTN1 TOB2 NR4A1 PDE4D SERPINB11 LYST GADD45B SUN2 CCRL2 FCGR2A MSR1 NECTIN2 PEPD UBE2K CLPTM1L SPN N4BP1 ATP2A2 PRDX4 CDKN1A TKT RASGRP3 OS9 ZFYVE16 PAPOLA MT-ND5 AVPI1 MAF1 CELF1 XBP1 SRSF5 STAB1 HEXB ANKRD28 MED29 NUCB2 CD38 SP140 IL1R1 PPP1R10 SURF4 BHLHE40 HBA2 TOP1 SNX3 EPRS1 SUZ12 BOD1L1 SLC20A1 EIF1 POLR2L FOXO3 EEF1D PDCL3 SEPTIN6 G3BP2 EXOSC1 STOM ARL4C SPATS2 OXR1 CD320 TFF3 ABCG1 ACOD1 ARPC2 RNF166 PABPC4 ATP5MF RRAGD LY9 CSNK1E MT-ATP8 C1QC SLC16A10 NCOA3 RPLP2 PPM1K RHOA C9orf72 GPR35 ERO1B MSN EIF4G1 NINJ1 CXCR4 SAMHD1 COX4I1 PHF19 BCL2A1 RPL36A DDX39B ZNF292 RGS11 TIPARP SSR3 IL10RA CDK6 LMO2 MAP3K2 FKBP1A FOSB ITGB1 ATF3 TLE4 SIRAL2 CD6 NIN CBX5 APLP2 ZRANB2 IKZF1 SPRED1 PBX4 KCMF1 TTYH3 APRT SELENOW DHX9 PRRC2C EZR PNP HERPUD1 ALDH1A1 RIPK2 SH3GLB2 PLA2G7 PPIL4 IL2RA UBE2J1 ENO1 IL6 H2AC18 TRAF1 PARD6G ORAI2 DDX27 USP34 SPCS1 RPS24 BHLHE41 SIT1 WDR33 PMP22 IRF1 CCL5 USP11 TNFRSF9 PSAP IFITM2 PRELID1 HSPA4 NELL2 JMJD1C HLA-DPA1 EBP ATP8A1 OPTN NAP1L4 PLPP5 PDK1 RPS28 XAF1 RPS3 RILPL2 ADCY3 RPL30 POMP COX5A ZSWIM6 HSPA1B ZC3H13 GOLIM4 PFDN5 KLF7 RBMS1 ARL8B RNF130 KDM5A BCAT1 CCDC88B SEC31A PCBP1 SREK1 GZMH KCTD20 TUBA1C TBCA NR4A2 NASP RBM26 NFE2L1 SATB1 SLC25A51 PGAM1 TGM2 MXRA7 MX2 HSP90AA1 ZBTB35 FUBP1 ASXL2 NOTCH2 XCL2 SNX31 PDXDC1 XRN1 KDM6B HERPUD2 CEBPB AHCYL1 PER1 TPRA1 ATM SMCHD1 RPS26 SLC2A4RG STAT2 GNPDA1 CBLB RPSA2 CEP57 ACTR3 CCL2 BUB1B LMAN2 TMED9 ITGB2 HMGA1 TLN1 TPM4 YPEL2 GLS GUK1 KAT6B LSP1 AQP9 NOP56 RGCC IL4R IDS PYCARD LENG8 DDRGK1 SERP1 IRAK1 RGS1 SKAP1 EIF3A ARHGAP21 GBP5 PLP2 LARP1 KRIT1 SPRY1 MARCKSL1 CCNT1 ARPC5 ANP32E MT-ND4L KCNJ2 PHLDA2 TANK RRBP1 KLF2 TAPBP ODC1 GAA STARD4 TNFRSF10B SLAMF7 HSD17B7 RAP1B LRP11 KIAA0319L RRAS EIF3K CALHM6 RBM25 MARCO SLC2A6 GZMB ARL5B SLC25A24 GLS2 SET LPIN2 CPM BRI3 RAB3GAP1 TRPS1 ALYREF KIF22 HMGCS1 SERPINB8 TGOLN2 ITPRIPL2 PAG1 TPR BCL11B G0S2 EPC1 RBBP4 DDX39A ANKRD44 MAZ CD74 RPS10 ZBTB4 FOSL2 POLR3E IGSF6 HOOK3 UGCG ETS1 BARD1 DOT1L NGLY1 RPS21 RPS7 CTSH YWHAB SDF2L1 HLA-DRB1 CPNE1 IER5 AQP3 SIVA1 ZEB1 ASH1L DEK PDIA3 PRELID3B TUFM RAPGEF1 MAN1A2 SCPEP1 OST4 HNRNPR PRKAG2 GNL1 SNRK PRPF38B SPCS2 HLA-C HK1 LST1 ACOT9 PPP1R14B NUSAP1 LMAN1 NDUFB1 MRPS6 SERF2 ISY1 NFKBIE ACAP1 ATOSA SELENOS CCT8 ERGIC1 IER5L TOB1 STAT5A TLR2 CHI3L1 HLA-DRB5 HSD3B7 SELENOK TTC1 MT-CO2 RYBP RIF1 RPL14 CTSS RSL24D1 AREG ANKRD37 CLK1 UBE2G2 TOX WDR26 STAG2 FGR KIAA0232 GOLGA2 UPP1 MYDGF RNASE1 LAMTOR1 TXLNA TYMS RPL15 BAZ1A SSR4 GRB2 RPS15 NRARP YBX1 TRAF4 CXCL10 BTG2 HNRNPDL ST6GALNAC4 RPL4 ANKRD13D LUZP1 SMC3 MERTK PPP4R2 IRS2 GBA1 UQCRH PRKX RAB27A KDM5B TFRC ARHGAP10 CLEC2D THAP2 MTF1 BAG3 SMG1 GLIPR1 SAP18 SACM1L DUSP22 CTDNEP1 PLAC8 TPST2 DERL3 GDI2 CHST12 AMPD2 LNPEP CASP8 PTPRCAP CSRNP1 RPL7A TAMALIN APBB1IP SMARCC1 HIF1A PSME2 TXNDC15 COPE MYOF BRD2 TRAPPC4 RALGDS STMN1 TNS3 POLR1F CKS1B NPC2 LAMTOR4 FYN PLTP ATP6V0A1 RB1CC1 REV3L CLDND1 MZB1 BRD4 MTFP1 H3-3B CRELD2 SERPINA11 ODF2L LDLR CDC42SE2 UBA1 COPA JUNB TP53BP2 FABP5 DERL2 ARPC3 COMMD6 GPBP1 CXCL1 CYTIP USP12 AKAP13 C1QA TENT5C KANSL1 HSPA8 DRAM1 MSI2 CD99 CD70 ARL6IP4 TP53INP1 SESN2 PRDX2 COLGALT1 MFSD2A HBB JMJD6 PIK3IP1 FUT8 S100B PI4K2A MTDH SAV1 ITPR2 LBH ZFP36 OCIAD1 PLEKHM2 BTN3A2 CMKLR1 PSTPIP2 ID2 KPNA4 DMTF1 BTN3A1 MCTS1 CLN8 PABPC1 MYO1E SEPTIN9 SETD2 GPR132 MZT2B PPIG NFKBIZ TNRC6B CNBP RAP1A TOPORS C1orf122 MAP2K3 MBNL1 H2AX ENG LMTK3 GBP3 BORCS5 SP100 SSRP1 AGTRAP MRPL18 POU2F2 WNK1 APOE POLR2A FBP1 TRIM52 AGAP3 ZNF791 OAZ1 CAP1 SLC38A2 SIRPA PTPRE C2 CTSZ CLSPN TNIP1 TAGLN2 TUBB CXCL9 IL7R SPTAN1 SAMD4A COX7A2 LHFPL2 MDFIC COX8A EDF1 SUGP2 NAP1L1 KCTD12 CCSER2 COXFA4 TNFAIP2 CDV3 IL10 MGST3 SH3BP5 MPHOSPH8 SYNCRIP CD37 BCAP31 TSC22D2 LDHB FNBP4 GRK2 PELI1 ZFAND2A SLC1A3 HMOX2 EAF2 NDFIP2 PFDN2 RTRAF NFKBID MFSD12 SH3BGRL3 FAU EIF3M APOL1 SPATA13 HERC5 CD9 CD163 NAMPT SPOCK2 CYP27A1 S100A6 LRRC8C SUMO2 IFI6 ATF5 SPAG9 CLIP1 DAZAP1 BMS1 CYB5D1 AHSA1 TNFAIP3 PTPN1 MAP3K8 PRDM11 FCRL5 PRNP ERN1 ATP6AP1 USP47 MMP9 CD8B MMP19 ICAM1 EHBP1L1 CEMIP2 GLMP IFT25 OTULIN EIF5 IL2RB MMP14 IL1B HNRNPU EIF4A2 SAFB2 DNAJB6 HNRNPD HGSNAT RARRES1 PDCD4 B4GALT3 ITM2A TNFAIP6 SQSTM1 PNRC1 DUSP1 CD55 KLHL21 EVL RPSA DDIT4 CXCR6 OFD1 PYHIN1 DNAJC1 JARID2 FN1 NELFCD KLHL6 TNFRSF17 FNIP2 SNRPD2 BCAS2 ATOX1 MAPK1IP1L KAT6A MDM2 CHCHD2 TOMM20 BST2 PIK3R1 EML4 PFKFB3 RBM8A POLR2J3 BCL2L11 ZNF281 TOPBP1 PSME1 ETS2 CAST MGAT1 GALM NAGK EMP3 S100A4 EED TSC22D3 FBXW7 ING1 CKS2 LSM2 CHD2 FUS YWHAH TMEM106C MAML2 VPS13C NFKB2 CXCL2 SCD EPB41 MT-CYB RTN4 CHFR PHACTR4 LTB RPS25 SLC15A3 RPL36 AIF1 GABARAP DYNLL1 IFIH1 UBL5 SRPRB CCDC117 KLRD1 ST3GAL1 NOL7 ATP13A3 NIPBL RAD23A RPL13 TIMP2 PPM1G SGTB RPS20 COX6B1 FXYD5 C1QB MT2A SPP1 AIP RPS8 ANXA2 SGK1 TIMP1 DDX52 OXCT1 BAK1 PRRG4 ADA2 CD40 CIRBP CFAP97 EEF1A1 BCAS4 SELENOM DNAJB12 POR FCGR2B PLBD1 VCAM1 IL32 GTF2B FKBP4 LPP ARHGEF1 TMC6 OCIAD2 FKBP5 SERPINB1 OLR1 SRSF3 RASSF4 TMEM156 CCAR1 TMF1 SIK3 RNMT MEI1 STK39 ZBTB1 SESTD1 NPTN CD48 DNASE2 WIPF1 RBM39 ITGA5 SON NEDD8 KBTBD2 NUDC NRP1 SPEN TNFRSF13B NUCLEOLIN CCDC107 CTSL MYCBP2 ALCAM CYBB TNFSF15 TGIF1 YWHAZ WARS1 MAPKAPK2 NKG7 RPS4X POLR1H STAT3 ATP5MC2 BUB3 CD3E RBBP7 TLE5 ITGAE AMPD3 CD3D RPS19 GNA13 TPP1 CCDC47 PTMS RPS27L IRF7 PLSCR1 SMC4 SRRT LGMN RNF19A EEF1B2 PRKDC PSMA7 MAP1LC3B RFX1 TUBA4A CEP350 EIF2AK4 HINT1 TNFRSF4 JOSD1 UBR4 CRTAM ITGA4 SLC25A6 RHOB PPDPF SH2D1A NUCKS1 EIF1AX RPS15A SLC11A1 SOCS3 TTC3 MED13 ARIH1 LAPTM5 DDX21 ATP1B3 EIF4G2 ELL2 MYO1G ZFP36L1 H1-2 CYCS ZBTB43 GNPTAB SLC16A6 ABHD14A PTGES3 CENPM EIF4A3 OGT SLC38A1 NAB1 SLC7A8 MNDA SOD2 NDUFB11 CD44 UBB AHNAK2 NUDT4 CLEC12A TMEM88 TBC1D2B PHACTR1 RHOQ TMPO LAMP1 PLXNC1 FAM111A ARID4B CLCF1 TUBB4B NOP58 PTGER4 PNPLA8 LDLRAD4 RPL31 GPNMB PPP1R12A CD14 CHST11 VPS37B IFIT3 HERC1 PURB SRSF7 LYN IL4I1 DAPK2 PUM1 MAFG CFD IFNG ANXA1 LRRFIP1 RPS14 LY6E FAM133B UQCRB CTNNB1 RPS23 PPIF NR4A3 RPL24 HNRNPAB RELB TPD52 JAK1 ABCF1 UBALD2 GON4L H2AC20 CXCL16 CCNL1 ATP2B1 MTCH1 REL HMGN2 MCL1 RAD21 SLA CD3G PLIN2 KLHL24 PDE4DIP IRAK3 NOP10 ZBP1 DGKZ RBM47 ZFC3H1 RALA RGS10 TGFB1 RBBP6 PTPRA C3 FMNL1 NR3C1 POM121C CWC22 SERPINB12 SDCBP TSPAN14 SDS UBE2M RPL17 RPL23 FCER1G DUSP12 RPL10 SRRM1 IL3RA JMY DOK2 RPL35A SEC61A1 SERBP1 AKNA DDX5 KDM2A RPL26 PRP4K GNL3 CALM2 SP140L RALY PBXIP1 ANAPC5 PSMA4 RPS3A CCL19 PTPN2 ZRSR2 COX20 SEPTIN7 CCDC186 RASGEF1B CAPZA1 NUFIP2 ASAP1 PPP2R2A STRBP STK17B H2AZ2 TCEA1 ELOB EMC7 GLA C19orf53 CFP GRAMD1A RAB21 TARS3 AKAP9 LILRB1 TREM2 NUB1 RNF115 FTH1 IDO1 CHMP1B CIB1 CLEC4E FTL CAMK4 CAND1 SYAP1 BAZ1B ZNRF1 PELO TOMM7 DIAPH1 THOC2 JUND ARHGEF2 DIAPH2 SLC66A2 SSR2 KLF10 ARFGAP3 CEP85L CYRIA MCM7 GNB1 MTPN MYL12B NSD2 ATXN1 P2RX4 SLC35E2B TACC1 RERE PPT1 DLG1 BLVRB TRPC4AP UBE2H AGFG1 LUC7L3 FGFR1OP2 ETF1 HES4 RPL38 FCN1 WDR48 NDUFA12 NCOR2 RORA PRMT9 ASPM TRAPPC10 FNDC3B ZC3HAV1 EREG H1-10 TMEM179B MT-CO3 NOP9 GOLGB1 PDCD1 IRF8 BTG3 POU2AF1 APOBEC3A SNRPB THEMIS2 ZFAND5 NSD3 EMILIN2 ATF7IP SRSF10 RHOU ACTG1 RNASEK DSE INHBA GLUL NDUFA13 SAMSN1 HMGN1 PTPN7 ALDH2 VPS36 CCT5 NBPF15 MPP1 SDF4 GRN SDC4 TCF25 CD93 KMO TTF2 FPR1 HSH2D SIK1 CD83 LIMA1 PPP2R5C TSPYL2 CYFIP1 YPEL5 PABPN1 FCGR3A DNAJB1 CEBPD GASK1B PLXDC2 RICTOR HEXA ITGAM KLF6 TAF1D CCDC50 CYBA IRF3 VSIG4 SIGLEC1 ZNF638 KRT18 RPS5 NFIL3 EFHD2 SLC1A5 ACSL3 GPX4 RPS18 SGPL1 CCDC88C PTTG1IP RPL35 MFSD1 ILF2 BCL2 MANF HSPA6 MAP4K4 SCARB2 KRAS EIF3E PLEC SASH1 EEA1 MRAS HNRNPA2B1 HCST PDE4B ATXN7 HPGD RPS12 TSPAN5 RPL3 CST3 HELLS HBEGF DDX60L TXN PPIL2 HLA-DQB1 BRK1 PTTG1 KTN1 RPL18 CD4 TMEM140 ANPEP ANKRD36C PHTF2 ANKLE2 DNAJB9 ABCA1 TNIP3 ATP2B4 GBP4 ZMYM2 CCL4 ZBTB11 CLTC RBM3 CD79A ARHGAP18 ATP5PF FCGR1A PHGDH CSF1R MS4A6A UBE2D3 TMED4 CCPG1 MYC DAD1 UBE2Z STXBP2 KMT2B NAPA MXD1 RPL10A MEF2C YBX3 GOLGA8A FAM107B CSGALNACT2 GBP1 MIF ATP6V1F COXFA4L3 ARHGAP26 CD79B ATP5F1C BCLAF1 MARCKS TUT4 SOAT1 PCNT GCC2 OLFML2B SIAH2 YTHDC1 SLC7A5 CAPN2 PPFIA1 CNOT2 TMEM14B TMSB4X P4HB HAVCR2 CD7 PTPN12 NFATC2 TRIM25 SERTAD1 GBP2 RPL22 TFEC RPN1 RPS4Y1 CCL4L1 PDGFB ATP1A1 SLC7A7 SUB1 ISCA1 WTAP HLA-DQA1 AHR MORF4L1 RPL8 CLEC5A MACF1 UBE2S CCDC91 CDKN1B FAM20C BIRC6 DNAJC2 MT1X RBM33 PSMB3 MKI67 SMAP2 FCHO2 APOL6 SLA2 ANP32B HSPA5 RBPJ ZNF331 ZBTB10 PDE4A SPCS3 KIF20B PRPF8 RPL7 TSC22D1 ARPC5L TGFBI RBM6 TCF4 GTPBP1 RHOH CREM TMEM176A ARGLU1 SLC75A1 HOPX MATR3 CD247 PTPN4 FCGRT ETFDH HDGF CCNH RPS9 SLC3A2 ORAI1 TXNDC5 MYH9 ZBTB38 ZFHX3 RIOK3 IREB2 DNTTIP2 NUCB1 YTHDF3 NFKB1 CTNNAL1 NDC80 AKT1 CEP170 MAF RSRC2 APOLD1 C5orf24 GCA PAF1 STING1 ADGRE2 NRIP1 GATA3 MARK3 GNG2 GK ITGAL CRIP1 BRD1 ALG5 NFE2L2 TRABD PLAAT3 CYTH1 SMC5 FMNL2 MAPK6 SNRNP70 CFLAR FDPS GZMM ACSL1 EHMT1 CREBRF TYMP PLEKHF2 CLIC1 COMMD7 CGGBP1 SLC39A8 FNDC3A DUSP3 LAYN RPL12 HAPLN3 CD274 RPL29 FSCN1 PPA1 S100A8 RBBP8 RANGAP1 CYTH4 CORO1A ATP5PD ATP6V1H TERF2IP ZBTB32 SRRM2 MIDEAS IL1RN ARPC1B IQGAP1 ARID5B VIM CLPX MT-ND4 CD52 PTAFR SF3A1 PMAIP1 DUSP4 HSPA9 ARHGAP11A PSMD8 DYNLL2 NDUFB2 ATP1B1 BPTF ACP5 ZC3H18 RIN2 PDE3B LMNA TOM1 NIBAN1 OASL TMEM87A HIVEP1 GNAI2 IFI16 IQSEC1 CD276 CERT1 FLNA ACTB M6PR CD80 ACP2 TRA2B RPL37 RBM38 NRP2 DCP1A GNS MYO9B SRP14 BTG1 PLK3 ITGA1 SIPA1L1 IGF2R TRA2A TPM3 SRGN NFKBIA CPVL BTN3A3 RBMX RAB11FIP1 DHX36 CLK4 KRR1 KPNA2 PDXK FAM120A CXCL13 TUBA1B KDELR1 FKBP15 DDX3Y TMBIM6 ICOS ELF1 EEIG2 B4GALT1 FAM3C THRAP3 EDEM1 SERPING1 FHIP2A GLCCI1 DBF4 UBE2D2 CACYBP CCL20 NDUFB7 CTSC NR1H3 BCL11A BMP2K OSBPL1A TRPM2 JCHAIN PRKCB HLA-DPB1 TBXAS1 CSTB DNAJA1 RPS13 LSS SLC31A2 RNF144B MT-ND2 SNAP23 NEU1 ADAR ARMCX3 LAIR1 TBC1D7 GNA15 TLK1 ATP6V0B LRP12 UBN1 SCAF11 LEPROTL1 PCM1 CTSD ISG15 BICDL1 LPCAT1 SIRPG SKP1 USP15 KLRK1 STK17A ZFYVE28 ZC3H12A TRDMT1 SERPINA1 RPS11 APOBEC3G GPCPD1 TEX264 RPL28 MAP2K2 PIM1 RNASET2 HNRNPH1 LCK SDSL MGLL ZDHHC18 HP1BP3 PRC1 IFI27 TTC14 PLEKHO1 SEC61B PTPRJ EZH2 B3GNT5 SLC11A2 NCOA1 ZNF267 RPL18A RPL41 MXD4 PFN1 SNRPF ID3 LAMP2 OGDH ABHD17A ATF4 SFT2D2 TPX2 FIP1L1 NLRP3 CDC42EP3 ZBTB7A CD82 CHN1 CD8A HM13 ERLEC1 CCL3L3 ASPH IL2RG A2M KMT2A PTK2B FNBP1 KMT2E BACH1 ACTN4 DUSP2 MPC2 ARID2 CENPF LRP1 EBLN2 BDP1 RASSF5 SLTM CNOT6L DOCK4 HELZ CUX1 MAT2A VCP MT-CO1 MAP3K21 SFPQ TNFSF13B RAB30 SLFN5 MACROH2A1 DNAJA4 TCERG1 WSB1 PSMA6 RSF1 RPL11 VAT1 CREG1 GOLGA4 ACSL4 NBEAL1 PTGS2 CD27 SLC52A2 MYADM MT-ATP6 H2AZ1 EMD PDIA4 KIAA0930 CTSB GPR171 SDC3 USP36 SLC4A7 RASGRP1 STAT5B B4GALT5 INSIG1 LAMTOR2 RBM17 UBAC2 NSA2 NHERF1 PLPP1 AFTPH PDIA6 TAGAP H1-4 ADAM17 SLC2A3 ZEB2 EIF2AK3 SLCO3A1 MED10 CSNK1A1 YIPF3 PMF1 VMP1 TUBB1 RPS29 CDKN2AIP TNFSF10 TSHZ2 COPB2 EEF2 PSMD14 GPR183 RPL39 COQ10B PTPN22 TRIR IL18 CXCL8 SLCO2B1 MAFF PTPRC PSMB9 AFF4 CKAP2 BRD7 COTL1 NFAT5 ABL2 TTN TAF3 TYROBP PHLDA1 CNN2 ATP5MJ ITM2B CCL4L2 ENSA IER3 CNTRL SLC25A5 ARID4A COX7C ZC3H7A RPL37A SMC2 MECP2 ACBD3 SNU13 SF1 LCP1 DHRS7 DENND1B LILRB4 ATAD2 MAFB PNISR ATP5MG CTNNA1 GSAP UBXN4 ZBTB12 RNF168 BATF AHI1 PLAU KLF4 CPD CYLD PRDX1 S100A11 PNN PSEN1 QKI TTC19 BIRC3 LIMS1 CD81 ZNF430 ZNF207 KIF21A IL1A RPL27A CELF2 DNAJB4 HNRNPA3 CALU VEGFB HLA-A RPL13A TMED5 DENND5A ANKRD22 ROCK1 SLC43A3 RC3H2 BTBD6 DNAAF1 YME1L1 DDX46 RPL5 CGAS FBXO3 ZAP70 PSMD13 PPP1R16B CCNT2 OTUD1 FPR3 SMDT1 CTSA WAC HSD17B4 DGUOK MT-ND3 RNF19B THBD N4BP2L1 NUMB CREBZF DUSP6 TRAF3IP3 TNIP2 TMEM165 RPL6 RAC2 DNMT1 CMC2 GRINA MS4A4A TSPO2 AP2S1 RPS27A METRNL SRPRA NKTR TCIRG1 PDE7A BASP1 VDAC1 MKNK2 SDHA ITGB7 ANKRD12 S100A9 CTCF ZFP36L2 LAP3 TNFRSF25 PRDM2 PPP1R35 NSMCE3 KIF3B SUGT1 SNRNP200 ABR RPL23A GSPT1 TPT1 CRK CCL18 RPS27 UBC CD300E FKBP2 MDM4 RPL34 CALR IFIT1 DDX51 GALNT2 IRF2BP2 STAG1 CAPNS1 CNPY2 RPS2 HNRNPA1 CPEB4 ETV3 DAPK1 NAF1 TMSB10 ORMDL1 RCAN3 COMT RAPGEF2 TMEM176B GGA1 DDX17 SELENOP BCL3 GNAS CCT7 MIER1 UBR2 PTMA EPB41L3 GPX1 GSTP1 CSNK1G2 PAXBP1 TCN2 HLA-DMA PAFAH1B1 LYZ APP TNFRSF18 C12orf57 SH3BGRL VCAN TMEM243 ITGAX NACA2 OXSR1 ANXA5 NBPF10 PARP14 NPC1 TRIM28 NCK2 RNF213 LGALS1 TSPO HIVEP2 TIGIT GABARAPL1 RPL19 HNRNPUL1 HSPE1 RHBDF2 CLEC2B MITF OSBPL8 BRD9 CUTA LAX1 TNF CD72 AKAP5 CALM1 IL18BP RPA3 EAF1 IGLL5 CSF3R PILRA TALDO1 HDLBP MAN1A1 TMEM138 KCNMA1 ATXN10 MLLT3 SLC31A1 SYTL3 RRM1 ICAM3 MAP1LC3A CARD19 CD63 CXCL3 STIM2 CHML BTF3 GPRIN3 MRFAP1 KLF13 AAK1 RPL36AL P2RX7 HNRNPH3 H3C4 PPIB SH2D2A DOCK8 ASAH1 IQGAP2 RPL9 IDH2 CFL1 CTLA4 SLC16A3 PARK7 EHD1 CTSW NDRG1 THBS1 HEXIM1 SNRPB2 TMEM238 HLA-F APOC1 H4C3 RPL32 ABCD4 CARS1 TMEM106A SAT1 FKBP11 OXNAD1 NBN CD2 CST7 SCP2 ADPGK CEBPZ LRPAP1 RPS6KA3 KMT2C LAG3 PRMT1 CHD4 ABHD2 REEP5 RASAL3 DNAJC21 ZFX MCF2 SLC8A1 RALGAPA1 RACK1 HSP90AB1 TRAT1 HSP90B1 DGKH ATP5ME ATG2A TLNRD1 EIF1B STX4 SERINC1 MRC1 BLOC1S1 JTB ENTPD1 RPL27 VEGFA GPR84 HSPD1 NDUFA1 PRPF40A TNFRSF1B SEC11C TRIM38 B2M GZMA ARFGAP2 SPHK1 IFIT2 SAMD4B PDCD7 GEM NCOR1 MANBA RPS6 ARL4A MED13L SERPINB9 BTN2A2 USP22 SRSF11 CAPG ANKRD11 STAT1 LFNG STK4 ETV6 JAML SLC43A2 TNFAIP8 ATG101 HLA-B RAB20 SARAF DUSP21 MAP3K20 C11orf58 NCEH1 SOX4 PIM3 HLA-E ITGAV EMC10 DUS1L SYNE2 IL23A ARHGDIB LAIR2 TMX3 STX11 PPP1R15A ZMIZ1 SLAMF8 GSN TMEM208 HSPA1A ITM2C RPS16 ZKSCAN1 ARHGAP9 ITPRIP CHD1 C5AR1 MYL12A DICER1 CD84 MASTL ATP6V1G1 LGALS3BP FAM53C VMO1 GNLY SRC PRKCH NFIC RPL22L1 TET2 SOD1 NACA DNASE1L3 SPTY2D1 SQOR RABAC1 CHRAC1 ITK FAM177A1 MIS18BP1 CENPC TMEM18

Column: CTM2-11-e422-s005.xlsx-Sheet1-Unnamed_7
Caption: and by comparing with reference cells via SingleR2 (Figures 6A and 7A,B and Table **S3**)  Supporting information  Click here for additional data file
Genes (2173): CAND1 ZFYVE16 RPS27L NOL7 TMA7 CDK2AP2 NAP1L1 SMDT1 CLEC2D TXNDC5 CHST11 DENND1B ARPC2 SIVA1 GPR183 AGAP3 ARL4A TECR ZNF331 TANK CXCL1 TRAT1 DNAJB11 SRSF11 PABPN1 BCL6 ITM2C ATP5MJ ZFYVE28 SNU13 RPL18 APOE BTN2A2 EPB41L3 M6PR EEIG2 GABARAP ITM2A UBE2D3 COX4I1 UQCRB FKBP4 H1-2 VPS36 IFI16 SELENOS CD320 GADD45B ZBP1 SELENOM TNIP1 CAP1 FMNL2 ANKRD37 RICTOR ETFDH LPIN2 MZB1 TPP1 PPP2R2A NLRP3 ZEB2 UBB NELFCD PLA2G7 CDC42SE2 MTF1 MYH9 ITPRIP PABPC1 PPT1 IL3RA GOLIM4 DUSP4 NBEAL1 KMT2B MPP1 A2M SOD1 DDX27 PRDX1 CHD1 FCGR3A AKT1 CSRNP1 MED13L ASAP1 KDM5B WDR33 RGS1 LYST CENPF TCF25 CD72 ATP5MF LMAN2 RPL13A EDEM1 PDCD7 C5orf24 SLC2A6 MXD4 NIN TNFRSF17 CD63 CD70 GK RAB30 CD52 PLBD1 SLC25A24 UBAC2 CREBZF LCK TMSB4X MAZ SAFB2 PI4K2A GSTP1 MEI1 ROCK1 MT-ND3 KIAA0319L CFD MBD2 EIF4G2 NFE2L2 DNAAF1 SLFN5 PSTPIP2 IFIT1 KANSL1 SYNCRIP FNIP2 PRMT1 PLAAT4 RAB11FIP1 GCA UBE2J1 LGALS3BP ARL8B RPS21 MS4A4A KLHL6 CYTH1 CRIP1 PSMB9 CLEC4E ING1 S100A4 SPAG9 ADGRE2 FNDC3B HAPLN3 DGAT1 IRAK3 OAZ1 NSMCE3 MED13 FAM111A TLR2 FBP1 CHN1 TMEM140 PPFIA1 SON ICAM1 PPP1R14B OTULIN KLRK1 MAP4K4 FGFR1OP2 ATP5PF CIB1 PHC3 FBXO3 CD55 ITM2B ACTG1 TACC1 SERPING1 POLR3E SEC61B BPTF TLK1 RPL13 PCSK7 HK1 REV3L ITGAV HELLS CYRIB HDGF SFPQ COQ10B VCAN CYTH4 MAT2A HEXA RPS24 CYP27A1 TIMP2 ATAD2 WDR48 MT-ATP8 DCTN1 INSIG1 NOP56 PPA1 DNASE2 MYO9B PLPP5 TMEM156 FUS CALHM6 TRPC4AP BTN3A3 PLXNC1 TAGAP FAU ADA2 HINT1 NAPA PPP1R10 RNF213 TLN1 TMED4 POLR2A SMARCC1 NFKBIZ BANP PRNP RPL37 RBM17 UBALD2 VEGFA PSAP SLA2 ITSN2 TNRC6B SSRP1 TPRA1 BOD1L1 DYNC1H1 GNL3 CDC42EP3 HSD3B7 CALU CTSS PTTG1IP DDX39B ABL2 TTYH3 ARL4C NOP58 PARP14 ELL2 PIK3IP1 FKBP2 GLA BICDL1 ATP5F1C USP15 PTPN7 DUSP5 ST3GAL1 RBM38 USP48 ALDH1A1 BTF3 SUN2 VEGFB PSMB3 XAF1 TBCA RPS29 SGK1 MS4A7 SLTM RPL28 DTHD1 PHLDA1 ASXL2 NFATC2 SH2D2A NIPBL PLEKHF2 BCL3 RPLP0 HAVCR2 HERPUD1 GLUL FCGR1A KIAA0232 RPL6 S100A11 CLIC1 LUZP1 OS9 CMC2 MDFIC GNAI2 HBP1 CORO1A CLN8 PDE4D RHOQ BRK1 ATF3 CASP8 CHML LACTB SERBP1 WTAP GYPC LAG3 NDC80 MYC ATP6V1H GPX4 CD68 ACOT9 TFEC WSB1 TMED5 TNF PAF1 KDM5A ZAP70 TLNRD1 COPA CD93 ITGA5 OASL SERINC1 TOPBP1 SRRM1 RPL35A C3 SELENOW TNFAIP8 NRP2 MAP3K20 CLSPN RNF19A SDF2L1 ABHD14A SERPINB8 RCAN3 IREB2 LAIR2 SUMO2 ITGB7 PTPN2 MX2 ANP32B SRRM2 FXYD5 TMEM165 AAK1 ANPEP ATP6V0B ENTPD1 INHBA LYZ TYMS PAFAH1B1 AHSA1 SP140 KRR1 IL6 PRPF38B ACSL3 ARID2 EHMT1 SNRK PTPRJ CD4 DNTTIP2 ARID5B VMO1 ZRANB2 BARD1 PRRG4 ODF2L SCAMP2 MRPS6 SLC52A2 PPP1R15A PFDN5 SLC38A1 NAB1 H3C4 ERLEC1 RPL31 EDF1 BUB3 P2RX7 ZNF791 HSP90AA1 ZNF292 AREG BCL11B KMO SELENOK HNRNPA1 GBP5 ZFAND2A EZR AHR GNL1 OSBPL8 FCER1G SATB1 NUCB1 MPHOSPH8 TMEM176B SLC8A1 MACF1 GNAS ABCD4 EZH2 RPS9 IL6R RPL38 SH3BP5 MYCBP2 GSTO1 NKG7 TRIR PTX3 RAC2 RPL36 PAPOLA ZFC3H1 TRAF3IP3 KCTD20 EIF4E GSPT1 ITGAM SERPINB1 TMEM176A C1orf122 SFT2D2 FPR1 IKZF1 DDX39A LPCAT1 BST2 HMGN2 RPS3 GCC2 MAPK6 RAPGEF1 SET HLA-B ATP5MG CD37 PHF19 RHBDF2 DDX24 CSTB PAXBP1 BRD9 ARIH1 PGAM1 MSR1 SP100 PSMA7 CCT5 GPR35 ATP5PD CD14 EMD SEC62 NR4A2 HGSNAT MXRA7 XRN1 HIVEP2 RPS8 PPM1G SPCS1 FTL CD38 ANKRD36C BTBD6 C12orf75 ATP2B1 ASAH1 UNC93B1 SERPINB9 BCL2L11 NACA SAP18 DUS1L PHACTR1 RPL7A RPS6KA3 TKT RPL17 PLD3 ATF5 GZMM KIF3B AKAP13 ATF4 RPS6 CCL5 TMEM179B NCOA1 RHOU SLC25A5 GBP4 ISG15 ANKRD22 HMOX2 DBF4 CFAP97 ATP1B3 H1-4 TAF1D KCTD12 PRMT9 RC3H2 SLC31A1 SAV1 PPP1R35 GRAMD1A MANBA GGA1 FOXO3 OXR1 COX6B1 H1-10 RPL3 NUDC CAPN2 SLC2A3 FUBP1 SPATS2 IL32 CPVL GADD45A RASGEF1B GNB1 NUDT4 BRD1 SLC25A6 RABAC1 MRPL18 UBXN4 FNBP1 STMN1 LRPAP1 TSPO GOLGA2 TRAPPC4 QKI FMNL1 PDCD4 BUB1B ZBTB7A ANAPC5 CPNE1 PLAC8 PSEN1 PER1 TPR NGLY1 G0S2 LPP SPN CST3 PTPRE BSDC1 TNS3 SMC3 CLPX B3GNT5 CEP85L NEU1 LTB COTL1 BRI3 ZNF207 DDIT4 PTPN22 SLAMF8 SYAP1 ETF1 ATP6V1G1 GPNMB SNRPB PRELID3B SRSF3 PPP2R5C CLIP1 CNTRL SESTD1 BMS1 IER5L CHI3L1 TGM2 IRF4 JMJD6 ATP1B1 GPBP1 HLA-E HMGCS1 MASTL SMC2 BCAP31 ITGB2 SELENOP HSPA9 HSPA8 PBX4 IFIH1 PPP1R15B RBM3 ABCA1 NDUFB2 CRELD2 TMEM18 MAP3K2 COMT SAMD4B RSRC2 CIRBP RBPJ SDSL ANKRD44 SETD2 CUX1 ANKRD13D YBX3 RPL30 HERPUD2 S100A9 RNF115 MECP2 TPX2 NDUFB11 CD9 TBC1D7 OCIAD2 TOMM20 TP53INP1 TNFRSF1B RPL29 NR4A3 RPL8 ATXN1 CDK6 THBD TMEM88 TNFSF10 TTC14 OLR1 CXCL3 CDKN2AIP CAPNS1 C11orf58 CD80 UBE2H EEF1A1 NKTR ORAI1 RBM6 ADAM9 TRAF1 TARS3 TMEM138 NDUFA1 MARCKSL1 RPS13 STK4 CD81 CALM2 PHIP SLC15A3 HSPD1 IL1R1 MRC1 COXFA4 MT-CO2 SLC7A5 RPL9 GALM PCF11 YTHDC1 SRSF7 RSL24D1 LAMTOR1 NELL2 PHGDH KLRD1 TAF10 SAMHD1 PDIA3 STAT2 SIK3 MX1 CSF3R RSF1 PPM1K RPL4 DAZAP1 APOC1 ISCA1 GON4L PCM1 SRGN STK39 ARID4B RAB3GAP1 CGAS SLC16A3 HOOK3 SPATA13 SLC4A7 TLR4 PDE7A LEPROT NR1H3 H2AZ1 BCLAF1 ABCF1 CXCL9 KLF2 NBPF15 PSMA4 ZC3H7A AFTPH CCNH RHOB ANP32E HP1BP3 RPS11 PMF1 HES4 AKNA LCP1 PDIA4 NINJ1 EMC10 MYADM CHD2 PABPC4 PTPN1 DHX9 NSD3 UPP1 UBR2 TNFAIP3 XBP1 GZMH AQP3 APOL6 KBTBD2 HLA-DRB1 DUSP12 GSAP LRRFIP1 RARRES1 RERE SNRPF PDXDC1 ORMDL1 HOPX ADAR EPRS1 HBB NRIP1 COX8A CXCL13 CXCL16 SCP2 KTN1 HLA-F TUBA1C CCL19 SMC5 IL23A TRIM28 DNAJB4 TGIF1 RPL22L1 RALGAPA1 DYNLL1 RIF1 GPR171 OXCT1 PLEC CXCL2 THBS1 FKBP5 MT-ND1 RNASE1 CENPM IQGAP1 SH3BGRL SPI1 UQCR10 MT-ND4 RAD21 RPL21 ENG EIF3E PTGER4 PLPP1 ZC3H12A BTG2 RPS5 APOL1 YME1L1 C19orf53 SDCBP G3BP2 C9orf72 CDKN1A RPL27 ZBTB35 ALDH2 CHORDC1 MFSD12 C12orf57 HSPA1A PRP4K PNISR GATA3 CREBRF FGR ATOSA SNX3 MAF1 CD96 KMT2A AGTRAP DNAJC2 LNPEP ZNRF1 MNDA TMEM106A KDM6B MYO1E CACYBP RNF144B PSME1 HSPA4 PTMA SLC38A2 NASP RASAL3 GTF2B TUFM CTDNEP1 LSM2 MACROH2A1 BTBD7 SYTL1 PDCD1 SKAP1 ATP13A3 TAF3 NCK2 VAMP8 BHLHE40 JAK1 GCH1 MBNL1 PHF10 IL2RB RBM33 ACP2 YPEL2 TNFAIP6 GOLGA8A FCRL5 CXCR4 CCT8 TSTD1 UBA1 PRELID1 TSHZ2 DOCK4 SLC1A3 CCRL2 VMP1 ZC3HAV1 DNAJB1 IFITM2 COX7A2 RALY STX4 ATP5ME EVL KCNMA1 GDI2 PILRA FAM133B RPS4X MAP1LC3B SOAT1 FPR3 RPL11 SSR4 MARK3 NOTCH2 PLXND1 SRPK2 TYROBP FUT8 AHI1 IFIT3 IDH2 HLA-DRB5 HSPA6 SGPL1 ARHGEF2 ZNF430 COX20 SNAP23 TSC22D3 ZFX OLFML2B ABHD2 TREM2 B4GALT5 ZNF638 ARHGEF1 CTSC TBC1D2B RPL26 THRAP3 EIF4G1 TPM3 SUGT1 NBN PTPN12 LRRC8C GLCCI1 EIF3A BCAS2 TRAPPC10 CCL18 NFKBIE CEBPZ ACAP1 NFKBID AIF1 ST6GALNAC4 SRP14 NFIC CD247 EHBP1L1 ITPRIPL2 KAT6B RB1CC1 PARK7 CCDC88B RPS20 HERC1 MAP2K3 SCAF11 RNF166 PPP1R12A VCAM1 ATP8A1 GASK1B MMP9 LDLR CFL1 NUCLEOLIN RPL19 NDRG1 IL10RA RPL10 HAUS3 SPEN TRABD MRFAP1 PHLDA2 RCAN1 TXN RASSF5 COX7C YWHAB CXCL8 B2M EEF2 LDLRAD4 RBM39 KLHL21 SIT1 CD2 B4GALT1 IRS2 SPHK1 SH2D1A RASSF4 CSF1R EPB41 SPCS2 DGKZ TRIM25 TIMP1 LIMS1 RTRAF RHOA UBL5 SPCS3 POU2AF1 RBM25 KMT2E EIF1 MAFG HNRNPA3 SYTL3 POU2F2 ATP2C1 HNRNPH1 ARHGDIB RAB20 RPSA2 PDE3B IFT25 FERMT3 EIF1AX RAP1B TPD52 CYB5D1 KRAS MT-CO3 MAFB SIRPG LYN UBA52 ORAI2 BCL2 PPIG FNDC3A SNRNP70 RNF130 DDX3Y CGGBP1 DNAJC1 PCBP1 AVPI1 CCNT2 LHFPL2 LMNA SCD COMMD7 FABP5 CCDC91 VSIG4 RFC1 TNIP3 DNAJA1 MKNK2 STX11 HPGD CHCHD2 ARL6IP4 TET2 GPR132 SPP1 CALM1 CENPC DENND5A RNMT YBX1 NAMPT CLK1 CCDC47 CCL20 LMO2 SDHA GLIPR1 PBXIP1 SKP1 SYNE2 PTPRA ZBTB4 APOLD1 TGOLN2 MCM7 KLF7 H3-3B EIF3J SPOCK2 TUBB MYL12B MFSD2A RBMX CAPZA1 ATXN7 MLLT3 SLC1A5 MT-ND2 IFI6 APRT MEF2C OST4 PHACTR4 IRF2BP2 PCNT EXOSC1 H2AZ2 HLA-A AHNAK PPIL2 CD8A POLR1H NUFIP2 ETV6 CAST MXD1 TPI1 SLC2A4RG KDM2A PPIF CD8B PLP2 TLE4 ANKLE2 HSPH1 JMJD1C NPC2 SERP1 CLEC2B CEBPD KAT6A ARHGEF3 SQSTM1 THOC2 ARHGAP11A KLF6 EIF3K HLA-DRA ZFP36L1 NBPF10 MED10 ADAM17 EMP3 IRAK1 OFD1 RNASET2 USP36 MATR3 RPS25 PSMD8 CFLAR LENG8 CLEC12A IL18 CTSH KIF1B FLNA BAK1 SASH1 RPL24 SUB1 MT-ATP6 PIM1 RBMS1 BRD4 DGKH LMAN1 GNS CST7 IQSEC1 ABR ARPC4 CD79A CTNNB1 TMC6 TNIP2 RRAGD JUND CD163 EIF2AK4 NCOA3 RPS23 FKBP15 SPTY2D1 PMP22 IFI27 POLR2L SEPTIN9 PAG1 UBE2S CCL4L2 HSD17B4 TCIRG1 RAD23A NPM1 PRKX SLC7A7 COX5A SLC16A10 DNAJC21 FIP1L1 RPL7 RGCC HNRNPU GZMB HSP90B1 C1QA FYN RPL39 AFF4 CCL3 DEK ITGAL SLA H2AX SLC75A1 LAPTM5 DNMT1 HSD17B7 THAP2 VCP GNG2 SIK1 ARPC3 LEPROTL1 POM121C KIF21A MT-ND5 SEC11C SLC35E2B KLF10 KPNA2 HLA-DPB1 HMGA1 CLDND1 BCL11A RPS12 RAP1A VDAC1 NPC1 LSP1 TUBA1B ID3 PRKDC SLCO3A1 CMKLR1 MDM4 LPIN1 LILRB1 NR4A1 HELZ SERF2 SNRNP200 ACTN4 SUGP2 HBA2 ZBTB43 MMP19 FAM53C FAM20C STK17A CD99 NAGK RPL27A ZEB1 TSPAN14 PPIB CEP170 HLA-DPA1 MPC2 PIM3 ATP2A2 ISG20 FKBP1A NOP10 ACSL4 AIP MTDH ARMCX3 TERF2IP ETS1 CCL3L3 ANKRD36 APBB1IP MT-ND4L PELO PDGFB CNPY2 CRTAM SH3GLB2 ARFGAP2 PNPLA8 TRA2B BLOC1S1 N4BP1 FBXW7 ANXA2 ATG2A TLE5 BCAS4 SRC SMG1 IL1A STAT5B RPS7 ARHGAP18 SUZ12 NUMB CCAR1 NDFIP2 SLC20A1 ZFP36L2 CCDC107 LGMN ARHGAP9 HDLBP ANXA1 ILF2 HLA-DMA EIF5 DOK2 DHRS7 TMEM238 JCHAIN EREG ABHD17A IGF2R BTG3 ABCG1 TTF2 FKBP11 SNRPB2 TMEM87A CARS1 CD44 TSPAN5 CD300E SPTAN1 RIOK3 MSI2 EBLN2 RANBP2 ARHGAP21 CD79B TRA2A GNA15 OGT PYHIN1 RPS26 PLSCR1 PTAFR PRDX2 RASGRP1 PLAU ALCAM TCN2 MMP14 SAMD4A PNP CAMK4 SLAMF7 CCDC117 RYBP RASGRP3 YWHAZ LY9 GM2A NR3C1 SDF4 RPS19 ATM SAMSN1 NIBAN1 EEF1D CD6 GNLY TCF4 JUNB MORF4L1 TARS1 CYFIP1 CD40 CKS2 RNF168 CSNK1G2 ARPC5 TOX GPR84 SERPINA1 RFX1 PRC1 ARHGAP10 HSH2D ELOB ZBTB1 SSR2 DERL3 PLXDC2 RRBP1 EAF1 THEMIS2 SEPTIN6 FSCN1 CREM FAM3C CTSD TMPO ATP2B4 APOBEC3A GBA1 CYRIA MAN1A1 RUNX3 STIM2 IL18BP LAYN SIPA1L1 ANKRD11 KCMF1 SP140L SIRAL2 SLC43A2 KIAA0930 AP2S1 TOMM7 MFSD1 EIF4A3 YIPF3 MYOF BAG3 PSME2 LRP1 RACK1 ARID4A SOX4 AQP9 IFIT2 ARFGAP3 LAMTOR4 NECTIN2 WARS1 RPN1 MAPKAPK2 COXFA4L3 CDR2 HIF1A EPC1 MGLL UBE2Z SRSF5 CBLB MARCO BCL2A1 ACP5 GOLGA4 IRF8 ARHGAP26 NUB1 CPEB4 N4BP2L1 MYDGF YTHDF3 ZSWIM6 BRD2 DNAJB6 MAP1LC3A FCHO2 EIF1B CD3D ATXN10 CTNNA1 IRF7 CD3E LGALS1 SIAH2 SEPTIN7 H4C3 NSA2 TNFSF15 SOCS1 LILRB4 RNF19B AHCYL1 CSNK1E DNASE1L3 GLMP TMEM106C RPS15 BDP1 PNN HSPA1B CD27 UQCRH RANGAP1 FNBP4 ANKRD12 PTTG1 ATOX1 SEC31A TGFBI IL1B ERN1 TMEM14B DAPK2 KLHL24 RLF NAP1L4 POMP PTPRC ARL5B PARD6G GNA13 JTB TRIM38 DGUOK ZDBF2 GRK2 CCDC186 TAP1 RPL23A SMC4 TOB2 ARGLU1 ITK MIER1 TTC3 SMCHD1 NAF1 RGS10 PDIA6 COPE HCST LDHB CCDC50 REEP5 NUSAP1 MARCKS REL DDX17 NFIL3 TFF3 USP34 LARP1 GRN PTPN4 WDR26 GRB2 C5AR1 SLC7A8 PFDN2 CD83 CFP LAP3 IFNG UBE2D2 PRKCH EMILIN2 IL4I1 DIAPH1 HNRNPH3 HLA-C CALR CEBPB MDM2 PNRC1 TXNDC15 BTN3A2 LAMTOR2 MT2A LBH CYCS MCL1 LRP12 DHX36 CCNL1 CCDC88C KLF13 RPL12 SIGLEC1 TRAF5 POR NCEH1 CNOT6L CLK4 TUBB4B UBN1 YWHAH SCPEP1 SLC11A1 WNK1 APLP2 DNAJA4 DDX21 TAPBP PRF1 SCARB2 CELF1 TMSB10 CCT7 WAC IL2RA STXBP2 TNFRSF4 AGFG1 ACTR3 CARD19 MIF S100B PFKFB3 CXCR6 CHFR EFHD2 DNAJB9 WIPF1 FCN1 CD7 ATP6AP1 TUT4 CREG1 JOSD1 RPS18 TTC19 PLAAT3 CCL4L1 ZC3H18 TPT1 ETS2 LGALS3 TMF1 IDS ICOS HLA-DQB1 TMBIM6 FN1 PTGS2 SRSF10 CNOT2 COLGALT1 UBC PLAUR LAX1 RPL37A EML4 RPL14 AGO2 CRK CDKN1B IL10 LAMP2 NFE2L1 RPL5 FAM107B TMED9 GNPTAB CLTC YPEL5 KRIT1 ATF7IP STAG1 SLC3A2 IRF3 ZFAND5 NDUFA11 DERL2 TOPORS STING1 SYNRG PYCARD TGFB1 SF1 S100A10 NABP1 ITGAX IRF1 CEMIP2 TNFRSF13B MTFP1 ODC1 BAZ1A CEP350 ACSL1 EEF1B2 BIRC3 RAB27A POLR1F SSR3 DDX5 SLC25A37 S100A8 ZNF267 PPIL4 GTPBP1 TNFRSF25 JMY PRDM2 DAD1 CTSA CXCL10 NHERF1 DSE RBBP8 RPL35 NUCB2 NDUFB7 SREK1 CD48 RBBP6 FCGR2A DDRGK1 PELI1 BMP2K PDE4A RPS3A DUSP3 OCIAD1 ITGAE TRAF4 SLCO2B1 JAML CD276 PMAIP1 ZFHX3 ZMIZ1 CCSER2 MRAS PSMD13 USP1 CSNK1A1 ZBTB10 CTLA4 TRPS1 IGLL5 HLA-DQA1 PLEKHO1 SDC3 MCTS1 USP22 BTN3A1 MAML2 NFKB1 SF3B1 GPCPD1 ARPC5L GLS LY6E NSD2 PLIN2 SLC31A2 ZFP36 PDXK DUSP1 ACOD1 RPLP2 FAM120A RIN2 FOSL2 EHD1 DAPK1 UBR4 CKAP2 PRKCB JARID2 ISY1 GPX1 TMEM208 OGDH COPB2 CTSW TNFRSF13C HSPE1 NFKBIA HIVEP1 CHST12 PEPD GOLGB1 RPS4Y1 PLTP CLEC10A FOSB ACBD3 RPL15 MERTK RELB TTN MAF RALGDS EED RPL18A PPP4R2 NRARP SMAP2 SERTAD1 PFN1 ERGIC1 LST1 MTPN MYL12A ATG101 TPST2 EMC7 DUSP6 CSGALNACT2 RBBP7 DDX3X CHD4 CNN2 TAGLN2 FURIN ANKRD28 SLC66A2 GZMA EBP STAT3 STAT4 LIMA1 TCEA1 AKAP9 BLVRB SDC4 USP47 SESN2 TSC22D1 RPL23 TEX264 GNPDA1 TMX3 MS4A6A CTSZ ERO1B FCGR2B CTSL HMGN1 VPS13C PSMA6 ATP1A1 TNFRSF9 NCOR2 SPRY1 RRAS DOT1L BACH1 AMPD2 PTK2B STRBP PRDX4 STARD4 ZMYM2 RPS2 ZBTB11 PSMD14 MSN P4HB RPS27 SDS RPS27A RPL36A ITGA4 PRPF8 SLC43A3 ID2 STIP1 GPRIN3 BCAT1 VAT1 MGAT1 RORA CPD RRM1 APOBEC3G MIS18BP1 CERT1 IER5 ASPM RAB21 STAB1 CTSB NDUFB1 FTH1 SGTB CLPTM1L NEDD8 RPL34 LGALS2 SLC16A6 MYO1G RTN4 IL4R NFAT5 NCOR1 SEC61G IL2RG VIM TXLNA TNFAIP2 MAP3K8 ACTB ZC3H13 MIDEAS PDK1 RPL10A SACM1L HSPA5 LUC7L3 OXNAD1 HNRNPAB ZBTB38 ITPR2 DRAM1 NUCKS1 ASH1L IL7R DUSP2 TOM1 RPSA TP53BP2 RAPGEF2 LAIR1 BRD7 SLC11A2 FHIP2A GAA RILPL2 KDELR1 STK17B HNRNPA2B1 TYMP ITGB1 BTG1 H2AC20 TAMALIN HSP90AB1 PDE4DIP TPM4 DCP1A IL1RN MTCH1 BASP1 AKAP5 DDX46 STAT1 RNASEK B4GALT3 PIK3R1 PPP1R16B P2RX4 C1QC CCDC88A DOCK8 RBBP4 ATRX RBM26 CYTIP GABARAPL1 SRRT CDC42 HNRNPUL1 IER3 CDV3 PRPF40A CLEC5A FAM177A1 SCO2 CHRAC1 HERC5 HBEGF SQOR ZKSCAN1 UBE2M MED29 GBP1 KIF22 EIF3M PDCL3 FDPS TENT5C RPS14 DLG1 MZT2B ENSA SNRPD2 MANF KRT18 ADCY3 CCL4 SRPRB CD84 C2 HEXB CEP57 ZBTB32 TSPYL2 STAG2 USP11 CCL2 GBP3 KPNA4 BAZ1B ICAM3 ENO1 MAP2K2 PDE4B DIAPH2 OTUD1 HEXIM1 BHLHE41 TFRC KLF4 DMXL2 KMT2C TNFSF13B RALA HMGB1 SLC39A8 ANXA5 CD82 PLEKHM2 SEC61A1 SH3BGRL3 HNRNPR CYBB MAN1A2 EIF4A2 RPL36AL PUM1 KCNJ2 POLR2J3 RIPK2 GRINA RPS16 IDO1 SPRED1 RPL22 TIGIT SURF4 CELF2 IQGAP2 USP12 SIRPA SARAF TMEM243 STAT5A ATP6V0A1 PLK3 METRNL OXSR1 SOCS3 KIF20B GBP2 ITGA1 ATP5MC2 CHMP1B XCL2 CCPG1 C1QB EEA1 FCGRT CPM TRIM52 MGST3 BIRC6 RHOH ZNF281 H2AC18 OGA JUN MAFF CD3G TBXAS1 CLCF1 EIF2AK3 SPPL2A MAPK1IP1L LSS HMGB2 NDUFA13 OPTN STOM PTPRCAP EAF2 FOS ALYREF CYLD ASPH NRP1 BORCS5 TNFRSF10B S100A6 PRRC2C PTMS OSBPL1A CNBP CYBA DICER1 UBE2G2 ZDHHC18 ADPGK ETV3 ATP6V1F CUTA DYNLL2 CD74 SRPRA PRDM1 PRKAG2 ZRSR2 APP PTGES3 COMMD6 RPS15A LAMP1 RBM8A MKI67 NFKB2 RPLP1 SOD2 UGCG DMTF1 BATF VPS37B HNRNPD LILRB2 ARPC1B MIDN RPS28 CBX5 CAPG TIPARP CTCF CTNNAL1 LFNG HNRNPDL TUBA4A GUK1 RPS10 MT1X CKS1B MT-CO1 TOB1 HM13 SAT1 CCNT1 AMPD3 GALNT2 RSRP1 ALG5 NPTN POGZ SF3A1 TALDO1 TSC22D2 GSN PURB PHTF2 RPL41 TCERG1 RPL32 ELF1 DDX60L GEM MT-CYB RBM47 IGSF6 CD274 CWC22 PPDPF TNFRSF18 RPA3 MITF TOP1
